Source: Rummagene, which extracts columns of genes from supplementary tables. Genes are given as human symbols even where the study used another organism, and not in the table's order.

Genes (15): CCL7 CCR1 CCL19 CCR2 CCL2 CCL21 CCR4 CCL8 CCL5 CCR5 CCL3 CCL4 CCR8 CCR7 CCR3
Column: 1742-2094-2-7.nxml--Unnamed_0
Caption: In sum, the above data suggest that CCL**1**  CCR and CCL molecules in plaques, blood and CSF of MS patients. This Table summarizes in a cross-sectional manner major findings regarding CCR and CCL expression in brain, blood and CSF of multiple sclerosis patients. The dynamic nature of changes is detailed in the text. The interactions of CCL-CCR molecules on specific cell types are depicted in Figure 1. Type II and III lesions refer to the histological classification proposed by Lucchinetti et al [45]. References are indicated in bracketsCCR1CCR2CCR3CCR4CCR5CCR7CCR8CCR1+/CCR5+ -> CCR1-/CCR5+ Monocyte, macrophage [43]CCR1-/CCR5- -> CCR1-/CCR5+ Microglia [43]CCL2CCL3CCL4CCL5CCL7CCL8CCL19CCL21

Paper: PMC554759
